Paper: PMC7840563
Source: Rummagene, which extracts columns of genes from supplementary tables. Genes are given as human symbols even where the study used another organism, and not in the table's order.

Column: DataSheet_1.docx-0-Gene
Caption: validated by RT-qPCR and the correlationa coefficient between the two analyses was 0.9024 ( **Supplementary Figure 1**)  Click here for additional data file
Genes (27): LCN2, CASP3, IL23R, IL5, CASP8, GAPDH, BCL2, SELENOP, IL13, CSF3, F3, IL17F, SUCNR1, IL4, CCL22, CD163, OAZ1, CASP9, CCR6, IL10, IL17A, IL6, BAX, CXCL8, HBEGF, PTGS2, CXCL11

Column: DataSheet_1.docx-4-Symbol
Caption: validated by RT-qPCR and the correlationa coefficient between the two analyses was 0.9024 ( **Supplementary Figure 1**)  Click here for additional data file
Genes (36): IL6, CSF2, IL23R, DEFB124, DEFB128, IRAK3, BATF, IRAK2, CCL20, NFKB2, RELA, DEFB118, IL17A, IL12RB1, DEFB125, RORA, IL1B, IFNG, IL21R, IL10, RORC, DEFB114, DEFB110, IL23A, IL17F, IRF4, IL12A, IL12B, NFKB1, IL22, IL21, IL1R1, SOCS3, PTGER2, NFATC4, PTGER4

Column: DataSheet_1.docx-5-Symbol
Caption: validated by RT-qPCR and the correlationa coefficient between the two analyses was 0.9024 ( **Supplementary Figure 1**)  Click here for additional data file
Genes (16): IL17F, IL9, IL12A, CCL2, CCL3, CSF2, IL12B, IL1B, CCL5, IL10, TNF, IL13, CSF3, IL17A, IL6, CCL4
